Source: Rummagene, which extracts columns of genes from supplementary tables. Genes are given as human symbols even where the study used another organism, and not in the table's order.

Genes (15): NCBP2, EIF4E3, NCBP1, LARP1, DCPS, NUDT11, NUDT16, NUDT4, METTL1, NSUN2, AGO2, WDR4, EIF4G3, NUDT10, IFIT5
Column: fgene-14-1132242.nxml--Gene_type
Caption: and the survival results of 15 genes with similar prognostic value were recorded in **Table 4**  Prognostic value of liver cancer genesAGO2DCPSEIF4E3EIF4G3IFIT5LARP1METTL1NCBP1NCBP2NSUN2NUDT10NUDT11NUDT16NUDT4WDR4

Paper: PMC9947234
